Paper: PMC12891442
Source: Rummagene, which extracts columns of genes from supplementary tables. Genes are given as human symbols even where the study used another organism, and not in the table's order.

Column: MI-2026-4954996-s002.xlsx-Sheet1-id
Genes (2002): KBTBD11 GSTO1 CAMK4 FGL2 LACTB SIRPG ADAM8 PREP ATP1B1 FAM3B PRSS36 BCL2A1 GP5 CD300C CPQ CDK10 ABCC3 S100B CELSR1 PLXNC1 SCN8A CD300LF PSENEN CXCL5 MYDGF MFGE8 RORA RPS6KL1 CCR1 PRTN3 GSTM1 EIF2AK4 CYP21A2 KCNN4 IGLL5 ALDH6A1 MAP3K11 MCL1 NCEH1 SPINK2 NCOR2 CD3E PTH2R CKLF IL1R1 ADAMTS5 ACP6 GUSB CAD EPHB6 PLAA KLRD1 MIF KCNK13 GLO1 ICOS EGFL8 AGGF1 AMD1 EIF4E SMPD1 SLCO4C1 SLCO4A1 AKR1A1 PDE9A JAK2 CAPNS1 PLA2G4A MC1R CD3G RLN1 ABAT TGM1 HSD17B1 MUC1 GPR141 PKN1 DPP8 PTGIR CDKL1 GSTZ1 ICAM3 MUC4 TBXAS1 IL6ST FCER1A GPR19 COLQ KISS1R AKT3 FMO4 EFNA5 GPX3 P3H1 KBTBD2 CA13 NDFIP1 BTN3A3 DCPS CAPN1 CDK9 CHRNA10 LTB MSR1 NEK3 ABCA7 CD70 COL13A1 SIRT2 ADORA2A NR1H3 ANGPT2 MKNK1 KL ABCC5 SIK2 HLA-C GBA1 CRTAP ORM2 PRKCZ STX1A PPIL1 INHBB CD33 CAPZA1 CCNA1 CD1E CTSH PTPN22 ATP1A4 RHD CX3CR1 CD6 EEF2 KIR2DL3 ABCA2 GPR153 RARA SERPINE2 PDE6D ERN1 FCRL1 ITLN1 RIPK3 PRMT3 ADORA3 IL27 GSTM5 PRSS22 CD59 CHUK SLC28A3 CHRNE PROCR RORC GYPE FLT4 KDM4C DDOST LDHA F11R DPP9 PLTP SPHK1 H4C16 PTGS2 FGF2 CD3D GNS PLA2G2C CXCL8 HSPB1 STAT1 CLEC3B MGST3 TESK1 SCD ALOX15B NLRP3 FPR1 ITIH4 S100A8 ERO1A RNASE1 ANPEP THNSL2 CCN2 AEBP1 BST2 ATP2C2 POMC COL6A3 H4C12 GSR SLC5A6 SERPINE1 KCNK17 AGRP ITGA5 CHST8 ADAMTSL4 GYPA GAK CTLA4 PRB3 SCP2 MKNK2 ESR1 GPR171 KLHL22 ARSA GREM2 LTB4R MME BLM RIOK3 FCGR2C C3 CTSS TDP1 HEBP1 AKR1C2 CYP2J2 BCAT1 KIR2DS4 DRD4 GAS6 EPHA1 TEX101 SLAMF6 GPC1 COL5A3 CHI3L1 SLC29A1 RAB35 F13A1 SAE1 OLFML2B MAPKAPK3 ESM1 KLHL8 LILRA3 MAPK14 CLCN1 ADAM23 CDK15 IL15RA STK10 FASLG KCNK6 STK17B DMPK ADGRG3 DLK1 PLA2G7 PGLYRP1 ICMT LMTK3 TGFBR3 CSNK1E MMP14 ATP1B2 SLC6A16 CTSF CNTNAP3 KYNU CSF3R CD247 FGFBP2 IGF2R HAGH IL33R DHRS1 SFN NTNG1 SOD2 PRADC1 EHMT1 MAP2K2 EPHB4 BMP8B STK38 GSK3B PSMB6 SMPDL3B RASGRP3 HDAC11 ICOSLG DYRK1A POGLUT1 BACE2 A2M COL26A1 JAG1 SEMA6B PTPRF DNPEP GAA PVR RPS6KA4 RET HPSE DHRS9 CDA SLC44A1 SIGLEC6 LOXL3 TFF3 LOXL2 SLC22A17 COL9A3 HSD3B7 KLHL2 PPIE SPACA3 PDGFA HPX ALDH3B1 AIMP1 ENC1 HCK CSNK1G3 ANG KLHL36 CLEC10A ERBB3 ADGRE2 KCNK7 PGGT1B CST7 MMRN1 PARP2 LRRC4 FMO5 ADORA1 RPS6KA2 CD68 KCNH3 GABRR2 LCN2 STK11 MGLL ADAMDEC1 S1PR1 PPP5C KLHL24 HABP4 KLHL21 PROZ PTGER2 RXRA EIF2AK1 CCNT1 ITGA1 MAP3K9 MBTPS1 PON2 ERP29 CXCL9 GGT1 IL4 PROS1 RCE1 FCRL2 EPOR HMGCR GLB1 FGFR1 SLC40A1 NR2C2 CTRC ADGRG1 H3-3B CSNK1G1 IL16 ANXA2 IMPA1 SLC22A15 SIK1 PRRT3 C1QB LMTK1 PSEN2 PLOD1 GNPTG OAS1 S100A13 PSAP CD86 LAIR1 KHK SRPK1 SLC1A3 PDIA6 FCRL6 RELT SNCA NEGR1 M6PR GZMA GSS FZD3 SLPI CNP MMP17 CD8A CACNA1H NMB H1-4 EHMT2 PRCP IDO1 ACTN1 MSLN BTLA ALCAM ATM IMPA2 GGT7 FOLR2 PRSS53 CRISP2 CHSY1 PGLYRP2 PTK2 GSTM2 P2RX7 CDC7 AXL S1PR4 AMPD3 PI3 ITIH2 ATP7B DPEP2 SIRPA CD53 ATP1B3 SRD5A3 CYP4V2 IGFBP6 SRD5A1 SEMA4B ABI3BP CALM1 IL2RB PIGK PDE2A CD320 ENPP5 BST1 NCAM1 GPC2 COL19A1 SRC SPEG PTGFRN HLA-DPA1 KDSR CR1L STK32B LAMA5 NUP210 LILRA4 FFAR4 H3C2 LCN8 BIRC2 CSNK2A2 P2RX1 NRG1 IFNGR1 MGST1 ASIC1 PCSK6 KCNK5 MAP4K4 CD1A CD164 KLHL30 SNRK GGT5 PINK1 KLHL18 RB1 GPA33 EMC10 PDE8A LGMN CSF2RB CD7 DAGLB PLBD2 KLRC2 CFH S100A12 EDN1 CRISPLD2 ADAM28 HCAR3 PIGF PDK1 ADAM10 SCGB1C1 CDK2 ADAMTS10 HSD17B14 DDR1 GFM1 PRG4 PPIL3 DEFA3 GALK1 IL6 NAMPT LPAR2 SCNN1D NR1D2 CETP LIG1 GALNS COL6A1 SHISA2 ST14 RANBP2 S100A9 NID1 RIPK2 CHL1 SELP PTPRS CNGA1 FGFR4 EPHB2 ENPP2 CHRNB1 PSMB9 CD244 LGR6 LY96 FAM20A LAMC1 KCNH8 MLX PDGFB NR4A2 GRIK4 KCNJ12 HLA-DRB1 CCL4L2 COL24A1 ABCA3 HLA-DQA2 CSNK1D NEK7 SLC4A1 FKBP11 LAP3 SCNN1A ALDH3A2 LRRC4B RNASET2 MATN2 CD83 CLEC4C P2RX5 NUAK2 NUP62 RIOK1 KCNC3 GPR20 BMP1 GPBAR1 MAST3 LAIR2 NEU1 CD300E SERPINB8 EGLN1 SPINT2 NBL1 C6orf120 RGS12 HAPLN3 FBP1 LPAR1 SLC18A1 PTPRC PPIH PCYOX1 CXCL6 MMP9 IGFBP7 STK35 SLC41A2 HLA-DOB PHKG1 PROC KLHL26 GPNMB ENTPD6 GMNN NLGN2 CD4 CLSTN1 MINK1 FFAR3 SLC5A11 CES1 DAG1 NPPA CCND3 ILK FLT3 SLC12A7 APOBEC3A CTSG ASIC3 CCL4L1 SLC5A10 OPRL1 FPR2 CELSR2 MCOLN3 CRISP3 CEL AMH IGFBP4 EXTL2 NCSTN PKD2 CD22 PRKD3 NOD2 C3AR1 NR3C2 GART TG MANBA PNP AHR SIRPB1 EPAS1 FCGR1A CD27 IL15 KDM1A TGFB3 STK3 CCR9 KLHL9 NRBP1 IL1RN ABCC2 BTD GZMB PSMB8 ICAM2 PEPD ADAMTS13 ALDH1A2 MAP3K13 SERPING1 COL23A1 ITIH3 SLC12A2 PAM CD226 SLC12A1 F2RL1 CST3 FCGRT GPX4 NMUR1 GBA2 COMT ENTPD1 CACNA1E FGFRL1 CYP2U1 ENGASE APOD APEX1 GDF7 LPL CR2 RNASE3 CREG1 SRGN SSTR3 ANGPTL6 FASN MAP2K5 CYP27A1 CXCR1 PRKAA1 PIP5K1A PI16 SIRT1 FBLN7 STAT5B PLGLB2 KCNA3 GPR160 GFM2 SPARC FBN2 NECTIN3 PLSCR1 RSPO4 SF3B3 GABBR1 PTK2B SLC9A1 PLXNB1 CD207 NAT1 ITPR3 IL18 GPR15 CAMKK2 KCNB1 TAF1A SMAD3 CYB5R3 F2R KCNQ5 CRELD2 HTR6 PRKAB1 GRIK1 SLC22A4 PPP3CA ADAMTS17 LTA4H EIF2AK3 KCNQ4 FES SGSH PSMA6 SUMF1 DYRK4 PARP4 FCGR2A SENP6 GGPS1 PSMG3 CD9 KCNG2 ACP2 PTP4A1 CAPN2 LILRA6 CCND1 CHRNA2 CHIT1 PPIG CASP3 CLEC11A GSTM4 PTGFR SECTM1 DCLK2 SIGLEC9 PCYOX1L IL1RAP PARM1 GPR161 DHRS12 PRKG1 ALDH1B1 AGA H3C4 ATP2A3 MAP3K10 H4C5 LAMP3 EPHX1 GNAS GALE CD300LD BPHL SLC2A5 HPGD GSTO2 PZP BMPR1A ITGB2 GCK EDEM2 PKD2L2 DPP4 MAP3K2 SLC24A1 SLC2A1 MMRN2 DHODH CAMK1D TAOK3 TGFBI MELTF CD36 ORM1 KBTBD8 DHRS4L2 ESR2 MFAP1 CDC42BPA ROCK2 SLK MCHR1 ECE1 NAALAD2 POLB IL12RB1 AXIN2 MMEL1 HIPK2 CACNB2 BMP6 CSNK1A1L PRKD1 KMO GPI CD300A LILRB4 BCL2 PDE1B MRGPRE FKRP DST SMPD2 GAPDH HBEGF SLC12A3 DEFA4 PHOSPHO1 GPR42 SCARB1 GPR18 IFNL1 PAK1 KLHL20 CDK13 SBK1 COL7A1 HSD17B11 SLC67A1 NFKB1 KCNT1 PLCG2 PAK4 MUC16 LMTK2 KIR3DL2 KIR2DL1 TAFA1 CTSC CCL2 SLC3A2 CASP1 EGLN3 MASTL JAM3 MERTK PLA2G6 BRD2 SLC9A3 LATS2 LRP8 SLC47A1 PSMB11 LAMC3 CACNA2D4 HEXA COL9A2 PTK7 SLC22A3 ITGB7 CACNB3 NCR3 SAMD1 IL17RB SORD LGALS8 TFRC CASP6 FKBP1B PRKCQ CYP51A1 MARK3 PTPN1 SDC2 PRNP HSD17B3 FNTB GZMH SELPLG CCR6 DCT RPN2 P4HTM TGFBR1 DHRS4 CILP LY75 SLC18A2 NOTCH4 LRRN3 HTRA3 FGR CACNB4 PPARA SLC22A1 CYP2R1 STK39 GSTCD TESK2 CCL23 METRN H1-0 NT5E P2RY2 CDK11B IL18R1 GRK5 NKTR IL18BP IGF1R LPAR3 ALDH2 SLAMF1 CILK1 PDCD1 PRPF4 MAP3K7 PTPRA GPX7 RLN2 HSPA1B HLA-DRA FNDC5 IL2RA GLUL GSN PRKD2 CD52 PEAK1 CXCL10 SV2A CYP4F22 PRKCB CHRNB2 SERPINF1 HTRA1 IFIT1 AURKC FCRLA LEAP2 F5 CD58 AGER TAPBPL ABCB1 KRT18 HSP90AA1 NCOA3 MOK GRK6 PDE6G SEMG1 MGMT HDAC7 LDLR CA2 SQLE KBTBD7 DHFR ITGAM EGLN2 ITGA6 DAPK2 IFNAR1 CXCR6 LGALS3BP MAK MMP25 ABL2 MYLK4 MAST2 TARS1 ANKK1 ALPL HCAR2 LCAT CD81 GUCY2C CCR4 CACNG6 LY9 GDF15 RRM1 METAP2 CCL3L3 CYP46A1 NRXN1 SMG1 SCG5 ADAM12 CBR3 CD5 PRLR SLC12A4 PLEK MAP2K4 AQP1 CCR3 CYP4F2 RYR1 KIR3DL1 TACR2 CALCRL NAPSA SIGLEC12 PLGLB1 SPX MFNG MPI NOTCH1 HDAC10 GRIK3 SLAMF8 LILRA2 NOD1 CPT1A SFTPB FDFT1 DEAF1 CCR8 PKN3 SLC16A1 CD28 GALNT2 AZIN1 BTN3A2 FAS PPOX PLD2 GLP1R SULT2B1 ABCC1 QSOX1 LILRB2 PAOX IARS1 PLIN2 FPR3 CASP8 GPR183 CCL3L1 GSTA4 MARK2 PTPN2 CASP2 SOD1 PKD2L1 PRKCA IL11RA POLE BIRC3 FCAR SCD5 ADGRE3 GZMK PRSS33 PTPRN IMPG2 GRM2 ST3GAL1 CCND2 ITPR1 COL18A1 LAMB2 LNPEP STIM2 TGFA ACVR2B MGAM NOTCH2 CELA1 CATSPER1 CTSK FCGBP PSMB1 KEAP1 PDIA3 CBR1 SLC12A6 CYB5D2 PF4V1 F10 LAMB3 COQ8A CYP17A1 FST GDF11 CYP26B1 PRR4 SLC6A12 MBNL1 P2RY12 IFI30 PMEL FURIN CDC42BPB TCN1 MVD SNAP29 ADAM9 ST3GAL2 KLHL23 CTSZ FUCA2 CALM3 H4C8 CDC25B CDC42 HTT KLHL12 FOS KLHL5 LARS1 CYTL1 CISD1 COCH PDE3B CD48 PMP22 IL12RB2 GALNT1 TCN2 SERPINI1 PPARD EIF2AK2 CDK11A ROCK1 INSR ITGB1 CD79B SCN4A EREG SPON2 HLCS SRPK2 LGALS1 HDAC4 RNASE6 PLA2G15 KCNMA1 EFTUD2 CYP2C8 ECRG4 SMN2 FBLN2 ECM1 SDR42E1 ENDOU HMOX1 BSG RNPEP MAPK8 ATRN PIK3C3 S1PR3 SPOCK2 FGFR2 GPR25 RHCE COL27A1 CYP4F3 ACVR2A PDE6H ADM2 DUSP3 IRAK2 ADAM17 IL10 FFAR2 CASP9 MGAT4A NAE1 CD96 ADORA2B HCAR1 IGSF8 MMP24 ITGAV BPI CD63 MAP3K5 OXER1 ACP3 LTBP2 PLAUR CACNA1D LYN SLC29A3 C4BPB H3-3A CAMK2G HPD KLHL27 DGCR6 C4A PTGDS EPHB1 CD109 B4GALT1 KLHL29 EMID1 CYP2S1 DNMT3A SSR1 CDK19 CD200R1 RYK CD164L2 PRKCE SOAT2 THBS2 DUT LTA RRM2B FGF9 EGF HSPH1 CTSD TBK1 HLA-A BCL2L2 LTBP3 NR2F6 PSMB7 CRB2 PROK2 IGFBP2 SCN9A FAAH CPM FCRL5 ACKR1 KARS1 ADAMTS1 COL5A2 COQ8B LYPD5 PIP5K1C DCK CD163 RARG IMPDH1 H6PD SEMA4D PSMB4 FKBP9 BICD1 BCR DKK3 CSF1R CD47 PASK PYGL STAT3 STK32C NOG STYK1 CD40 MPZ CSK HKDC1 MMP28 FKBP15 CR1 EVI2B DHRS7 ACVRL1 GPLD1 HRAS BLK SEMA3A IRAK3 HLA-DRB5 BMP2K AKR1C1 OBSCN POR DPYD DPEP3 CHST10 NEK1 OCLN CD1B EDN3 PIP4K2B PGF SLC7A7 CCR5 LTBP4 LIMK1 DHRS3 SERPINB6 AOAH ACP5 DHRS13 GPR68 SCGB3A2 ITGB3 GPR35 ITGA9 HSD17B7 TF GALC REV3L CDKN1A METAP1 QPCT IL18RAP KLHL17 DNMT1 PSMA4 PIM1 CRY2 CHRFAM7A IL32 LPAR5 BRD3 NR2C1 FSTL1 NTSR1 PPIA IL21R PTGER4 TAC4 ACRBP SMPDL3A CASP7 BRSK1 ADA KLHL32 SLC15A2 APAF1 CYP1B1 PTPRG CFD PPWD1 PIK3C2B ITM2B CD44 SIK3 HSPA5 ABCG1 MAN2B1 MR1 IK RNASEH1 GRN EPHB3 SLAMF7 CD1C NECTIN1 APP NMT1 CDC25A PIK3CG PPAT TGM3 CD151 DHFR2 RAD51 SELL SERPINB2 ARNT IL6R ADM CD69 RIPK1 PIK3CA PTK6 ATRAID SCN2B ABHD12 CAPZA2 CCDC3 ELANE PTPN12 MAPK9 KCNA2 EBPL ADAMTS6 MITF ST3GAL3 EFNA1 ACVR1B ELOVL6 ALDH1A1 STK25 DAPK3 HIPK3 IRAK4 LRRN1 NAXE MAP3K12 PIK3C2A CD300LB KCNH2 PTGES PLA2G4B IL17RC FUCA1 MAPK13 MAP3K1 ABCC10 PDCD4 CD160 MAP2K1 CPAMD8 SENP7 ODC1 FCRL3 LAMA2 RAF1 DNASE1 GPR27 NR3C1 EPDR1 PCSK7 MTAP MLYCD FOLR3 SLC1A7 RBBP9 ITGAD AKR1B1 MTOR GPR17 MAP4K1 GDF10 SFRP2 CNGA4 CCNE1 ADA2 DSTYK OXTR AKT2 THBS1 KCNJ15 ENPP1 FPGS KAT2B ERCC5 LDHB LMNA GFPT1 ATP2B4 GUCY1A1 SLC22A16 KLF5 SIDT2 INSL3 THBD CDH2 CCL4 MYLK CD101 LEFTY1 CACNA1A CELSR3 EFEMP2 PIK3IP1 LRRK2 APOL1 PIN1 PPT1 IFNAR2 SULT1B1 F7 GNLY ALOX15 JAML NUCB2 SLC27A1 LINGO2 MAPK1 FBLN5 C2 ITGB5 LMAN1 ACVR1 ACACA RPS6KA1 CD82 GRIN3A ABCA1 NQO2 SLC19A1 GPR65 HIF1A SFRP1 CPA3 C1R PTGDR2 STK36 BIRC5 CALU KCNE1 MCOLN1 MST1 GPM6A VSIR IGSF11 GP1BA RIOK2 S1PR2 SLC22A31 LSS CYP11A1 ABCC6 ABCA13 SLC7A5 C4B PPIF DMKN APOBEC3G FCGR3A MATK CD1D SCN5A ERP44 CAMK1 CNR2 SIGLEC5 MAPKAPK5 SIGLEC10 CDK3 FKBP1A PDF CYP2D6 CCNE2 CD93 LRRK1 ST6GAL1 PSMA2 PDE4D GRK3 TEC SLCO3A1 KALRN PPM1B PSMB3 PHKG2 IL17RA COL15A1 NOS2 OXSR1 LEPR DNASE1L3 NENF EP300 CA11 SERPINA1 IKBKB SLC12A9 CHST13 TGM2 DHRS7B PPIL2 PRKCH IFNG COL4A1 STK38L PTPRB SFRP5 FAM20C SIGMAR1 CTSA KIF11 CLCN2 C5 ALDH16A1 ITGA3 TEX14 CPT1B CYP4F12 SIGLEC7 CCL28 LILRB5 NUCB1 ST3GAL4 CTSW RAMP1 GANAB FBN1 ALDH8A1 CA8 SIRT3 FKTN CD177 CAMKK1 CD180 PRKCD ATP2A1 NR1D1 RYR2 ITGA2 GYPB RTN3 PLAU DERL1 SDC4 PDCD1LG2 ITGAE SYK PPARG KLRC1 BTNL8 MPO SERPINC1 IL10RA COL10A1 AURKB OPN3 IL10RB MAST4 CACNA2D3 HP LYZ DBH CDH13 PODN SLC22A5 SNAP23 CALM2 CCNB1 SOAT1 HLA-B GSTM3 COXFA4 FCER2 RIPK4 MARK4 CHI3L2 CYP2E1 PTGS1 PDE7A MAPK7 BAMBI KCNJ10 IFNGR2 PSEN1 ABCG2 CYP4B1 COL11A2 MPZL3 CSNK1G2 C1QC DDO MDM2 NQO1 CCRL2 CPA5 IL17RE CDH1 RTN4 ITGA4 COL4A3 SULT1A1 GPR146 ADH5 SLC6A9 GPR135 ATP2C1 ALOX5AP SEMA3C KLHL35 NISCH SLC11A2 CHST11 ABCC4 NELL2 CAT LIPC HYAL3 PIM3 MAPK6 S1PR5 AKR1C3 CRHR2 PRSS1 AGPAT2 IGFBP3 RPS6KB1 CARM1 CHST12 LIPH CD37 SLC6A13 STK4 ADRB1 HIPK1 KLKB1 FYN C5AR1 GHRL EPHA4 BRCA1 FCGR3B H3C6 CD55 H1-2 CD72 C1QTNF6 CDK14 BACE1 BMP8A IL40 LMCD1 MMP11 ALDH5A1 KLHL6 CCL5 SERPINF2 HNMT ACACB NOS3 CACNA1I OLFML1 SERPINB10 PPME1 CCR7 ALDH4A1 IVNS1ABP C1RL ALOX12 FER DAPK1 PTPN7 NPC1 JAM2 CA6 ISG15 PIGT KCNA6 LPAR6 PDGFD SLC7A8 CHST2 HRH4 CD274 CLCF1 GPD2 ANXA1 THBS3 MAPK3 REG4 ALDH7A1 SUCNR1 PDE8B PPID SERPINB1 IFITM1 CXCL1 SLC39A6 CORIN HLA-G CD163L1 SLC6A6 PLBD1 KDM1B PTPN13 ITK RPN1 BMPR2 CRIM1 ALOX5 PRKG2 RPS6KA5 EDAR RECQL GPR162 CMKLR1 ATG4C ABCB4 ENG LGALS9 CBLN3 GYPC APH1B HDGF PRKCSH ANGPT1 FARS2 LIPA GRK4 SCPEP1 GRIN3B MANF STAT6 GPR55 ROR2 CTNNB1 AKT1 CXCL16 IKBKE LGR4 CATSPER2 SLC5A3 PDGFC CDK5R1 GSTT1 GGH CPXM1 PLK1 NPTX2 ACP1 NCR1 CRTAM ME1 PDE4B CDK12 SPP1 P2RX4 DAGLA FSTL3 BRPF3 ERBB2 NECTIN2 PSMB5 NAGLU MADCAM1 ERAP1 GGCX CNR1 RNLS PLD1 KLHL7 PDE4A CA4 KLHL3 ASGR1 PIK3R1 P2RY13 IL7R CLCN3 CCR2 KLRB1 CHGB OVGP1 RPS6KB2 MGP PTGDR SULT1A2 NEK11 CD38 LILRB1 KCNS1 ITGAX KLRK1 C1QA SIGLEC11 EMILIN2 ADHFE1 IGFALS TGFBR2 MAN1B1 HTR3A NAGA SFTPD ATIC PLA2G12A FCGR2B PRR29 MAG AMY2B PXDN MCOLN2 GFOD2 CAMK2D MYO3B MLKL SERPINB9 OPN1SW ATG4B ADGRL1 CPT2 BMP4 GANC FXYD2 GPX2 NFKBIA COPA HLA-DPB1 PCSK5 ENPP3 GPR84 IL4R GSTK1 PARP1 COL6A2 IL24 CD84 SCGB3A1 ATP2A2 ADK MAP3K4 HS3ST1 LILRA5 CXCR2 OLFM4 PDE6C CD302 TAS1R3 JUN CD14 TEK GCLC ACLY DPP7 C4BPA MMP1 LTBR SPINT1 PDE6B ALDH9A1 DGAT1 ITGAL NEK9 CTBS RETN SGK1 ICAM1 C8G FCN1 RAMP3 BMP2 QDPR P2RX6 MAP4K5 ACTN4 BTN3A1 F2RL3 ADAMTS2 ANTXR2 STAT5A FSTL4 NEK6 MAP3K8 NUAK1 LEP CYP24A1 ADRB2 STK33 APOA2 TAB1 STK17A KSR1 LYG1 NRP1 CLK4 ATF1 CDCP1 PTPRJ GZMM DRAXIN EPHX2 FN1 FLT1 LY86 LRPAP1 COL17A1 MGST2 MAP3K6 STK24 RNASE2 GPR83 LILRA1 ARSG KLK1 CD209 RXFP2 MAPKAPK2 KCNJ2 ITPR2 PDE5A NAAA PIP4K2C LIPN HSPG2 IL1R2 PAK2 CTSB P2RY14

Column: MI-2026-4954996-s001.docx-0-Gene_Name
Genes (8): NCSTN ITGAV IL12RB1 MAST3 DBH PSMA4 CTSK CCR5
